Paper: PMC10928639
Gene lists read by software from the paper's tables and supplementary files (Rummagene). Names were converted to human gene symbols, whatever the organism studied; row order is not kept.

Column: tcr-13-02-847.nxml-Table_2-Gene_markers; tcr-13-02-847.nxml-Table_3-Gene_markers
Genes (47): BCL6, CCL2, CCR7, CCR8, CD14, CD163, CD19, CD2, CD3D, CD3E, CD68, CD79A, CD86, CD8A, CD8B, CTLA4, FOXP3, FUT4, GATA3, GZMB, HLA-DPA1, HLA-DPB1, HLA-DQB1, HLA-DRA, IL10, IL13, IL17A, IL21, IRF5, ITGAM, KIR2DL1, KIR2DL3, KIR2DL4, KIR2DS4, KIR3DL1, KIR3DL2, KIR3DL3, LAG3, MS4A4A, OCA2, STAT1, STAT3, STAT4, STAT5A, STAT5B, STAT6, VSIG4
